Paper: PMC5666565
Gene lists read by software from the paper's tables and supplementary files (Rummagene). Names were converted to human gene symbols, whatever the organism studied; row order is not kept.

Column: ijmsv14p1301.nxml--Gene
Caption: Among the **1**  Genotyped SNPs and the P values of their association with BCR in patients with localized prostate cancer treated with RPAdditiveTACSTD2PROM1ITGA2POU5F1EZH2PSCACD44
Genes (7): CD44 EZH2 ITGA2 POU5F1 PROM1 PSCA TACSTD2
